Paper: PMC2361569
Gene lists read by software from the paper's tables and supplementary files (Rummagene). Names were converted to human gene symbols, whatever the organism studied; row order is not kept.

Column: 93-6602664a.nxml--Unnamed_1
Caption: Control 1, Control 2, UC-Case 1, UC-Case 2, and UC-Case 3 are indicated in **Table 1**  mtDNA changes detected in the entire sequence of Control 1, 2 and UC-Case 1–3Gene12SrRNAND1ND2COICOIIATPase8ATPase6COIIIND3ND4ND5Cyt.bD-loop
Genes (7): MT-ND4L, MT-ND4, MT-CO1, MT-ATP6, MT-ND1, MT-ND3, MT-ND2

Column: 93-6602664a.nxml--Unnamed_7
Genes (6): MT-ND2, MT-ND1, MT-CO3, MT-ND6, MT-ND4, MT-CO1

Column: 93-6602664a.nxml--Unnamed_10
Genes (7): MT-ND2, MT-ND6, MT-CO2, MT-ATP6, MT-CO1, MT-ND5, MT-ND4

Column: 93-6602664a.nxml--Unnamed_13
Genes (10): MT-ND4, MT-CO1, MT-ATP6, MT-CO3, MT-ND2, MT-ND3, MT-CO2, MT-ATP8, MT-ND5, MT-ND1
